Source: Rummagene, which extracts columns of genes from supplementary tables. Genes are given as human symbols even where the study used another organism, and not in the table's order.

Genes (11): ADCY5, CAPN10, CDKAL1, GCK, GCKR, HLA-B, NEUROD1, NOTCH2, PAX4, SLC30A8, WFS1
Column: PJMS-40-2336.nxml-Table-III-Gene

Paper: PMC11568737
